Paper: PMC5323210 (part 1 of 2)
Gene lists read by software from the paper's tables and supplementary files (Rummagene). Names were converted to human gene symbols, whatever the organism studied; row order is not kept.

Column: oncotarget-07-66003-s007.xlsx-Sheet1-Gene_Symbol
Caption: of RSP13. The sequences of all primers used in this study are provided in **Supplementary Table 6**
Genes (6): BCL2 CCND1 RPS13 TP53 CYP1A1 IL20

Column: oncotarget-07-66003-s003.xlsx-Up_CKI1mgVSCtrl_24hr-Gene_ID
Caption: 2 mg/mL CKI and 5-FU for 24 or 48 hours respectively (Figure 2 and **Supplementary Table 2**)
Genes (83): AKR1B10 EPHX1 HCFC1R1 FTL FBXO2 PANX2 THAP8 NQO1 HMOX1 UGT1A7 UGT1A10 EMC3 ABCB6 LGALS3 CMBL SLC48A1 ROM1 UGT1A1 PRDX1 ABHD4 UGT1A5 KCNMB4 RRAGD SULT1A1 TNNT1 GDF15 BRI3 TALDO1 BLVRB SMIM5 HEBP2 VAT1 TRIM16 IFI27L1 BNIP3 SCPEP1 PRPH TXN RABAC1 OSGIN1 AKR1C3 ARL2 UGT1A6 CYP1A1 SRXN1 NOS3 ATP6V0E1 GSTM3 SERINC2 FOXO4 MB SMIM1 NPC2 WIPI1 SMIM29 APOE SHISA4 PTGR1 NEU1 UGT1A4 ULBP2 AKR1C2 ABTB1 CLSTN3 UGT1A3 METTL27 TKT IFI30 TUBA4A GPX2 GDPD3 UGT1A9 FTH1 UGT1A8 PPIC CYP1A2 SMARCD3 AKR1C1 RAP1GAP CYP1B1 TMPRSS2 PBXIP1 NPAS1

Column: oncotarget-07-66003-s003.xlsx-Down_CKI1mgVSCtrl_24hr-Gene_ID
Caption: 2 mg/mL CKI and 5-FU for 24 or 48 hours respectively (Figure 2 and **Supplementary Table 2**)
Genes (59): CCND1 EP300 SYNPO2 PDZK1 GFRA1 NAV2 MAOB SYTL5 MED13L MCM3 PRSS23 SLC8A1 TCTN3 SPEN SLC5A8 VGF HTR1E PMEPA1 MKI67 B4GALT1 OAS3 THBS1 ABAT WIPF1 DOCK8 NOP56 RRM2 JPH1 ZFP36L2 FEN1 ATF5 MGP NTRK2 TICRR ISM1 TYMS THSD4 MAPK4 MAST4 NHSL1 IL20 RET TIMP3 GREB1 BMPER MCM7 COL12A1 CHD5 PLXNA4 GFRA2 SEMA3B LONRF2 PTGES AKAP1 RNF144B CBFA2T3 PRDM11 KCNH1 NBPF6

Column: oncotarget-07-66003-s003.xlsx-Up_CKI2mgVSCtrl_24hr-Gene_ID
Caption: 2 mg/mL CKI and 5-FU for 24 or 48 hours respectively (Figure 2 and **Supplementary Table 2**)
Genes (711): HSPA1A OSER1 AAMDC STOML1 AKR1C3 ADRA2C RPS18 TMEM256 MRPL34 ESPN EMP3 RPL30 SRRM3 VAT1 FOXO4 LMTK3 PHGDH PGF GPR108 STKLD1 MAF1 OSGIN1 PCBP3 RNF181 BBC3 CKS2 CLSTN3 ABHD4 PCK2 PDLIM7 S100A6 CLEC7A APLP1 NDUFB7 TMEM183A PLAAT3 SPSB3 EIF1 FAM177A1 FLOT1 C12orf57 SEC61B CYGB JOSD2 HLA-B PNPLA6 P4HA2 EOLA2 DDIT3 LSM10 PCOLCE YIPF2 MYL6B TBC1D20 EVA1B MIEN1 LGALS3 DNASE1L1 WIPI1 DGCR6L DHRS7 CARHSP1 COQ8B TRAPPC2B ARL2 YBEY MT1X UBXN6 RAB26 CLIC1 SMIM26 NRBP1 DVL1 HDDC3 SNRPG MB RTN2 MPC1 JTB GM2A GPX4 UBL5 CARD19 UQCC5 BAIAP3 SAT2 ISY1-RAB43 TMEM255B FADS3 TXN SELENOM ARHGEF16 SMARCD3 CCDC167 FAM131A DEF8 PLEKHF1 METTL25B PIK3IP1 CREB3 CLN3 C15orf40 TRIM16 RPL12 KCNMB4 COX5A GRN CHCHD10 HSD17B14 VEGFA PRADC1 MEAK7 POLD4 PARD6A PLEKHB1 METTL22 FAM131C DYRK1B VPS37D MAF PSAP TMEM45B RASA4B TMEM40 CCM2L CLCN7 ST6GALNAC6 FBXO44 ULBP2 BSDC1 NPC2 NTAN1 EGLN2 H2AC25 TENT5B CUTA FAM174A ARL8A NDUFA1 SMIM1 METTL27 BRI3 RASAL1 TPRA1 LIMK1 RPUSD3 MLLT11 GIPC1 RAB3A TMCC2 CDC25B SDCBP2 ASNS CDK5 MAPRE3 NDUFAB1 COX7B RPL9 KLC4 FBXL15 KLHDC3 TNNT1 TTC9C STARD3 BAD KYAT1 ARHGAP4 TALDO1 TOM1 SERINC2 SQSTM1 IFRD1 MED31 CLTA PRSS8 ZNF205 ERG28 METTL23 MT2A ZNF32 SMIM29 PANX2 GNL1 MAD2L2 LRRC28 MT1F FAM89B ARSA KLRG2 GDF15 SLC7A11 RAB4B ROMO1 TSPAN33 GSN RETREG2 PTTG1 OVOL1 SULT1A1 ILK LDAF1 CLIC3 JDP2 TRPT1 HPCAL1 UPP1 NATD1 PALM ASIC4 PRDX4 FKBP2 THAP8 TINCR TOMM7 UGT1A5 C15orf61 FTH1 FOXN3 B9D1 APOE OST4 COPRS GDPD3 TMEM8B MAFG DBP IFT27 DUSP23 PIP4P2 INPP5K WFDC2 SLC6A6 SWI5 ATP6V0E1 ORAI3 GMPR RPS13 THBS3 NECAB3 RPL31 PKIG BSPRY ARMH1 TBC1D17 TANGO2 ANG TKT NINJ1 NUPR1 PTGR1 DLX2 SNAPIN HEBP2 C14orf132 TMEM179B DMKN ITPKC CYSTM1 ZNF706 LOXL2 ATP6V1F POLR2H ZER1 FBXO2 DEDD2 SDR9C7 ASS1 GABARAPL1 NAA20 MARK4 SNTA1 TMEM14C CDK18 MGST3 DCXR SHC1 INO80B FLYWCH1 RPS21 RHOC RILPL2 RAB32 EPHX1 RPS14 CLIP3 PGPEP1 MAN2B1 RAP1GAP DDIT4 SLC7A8 IFI27L2 CDH24 EEF1D ETHE1 ATP5MK SLC38A6 MPST DYNLRB1 PMM1 SERP1 AKR1B1 PSMB4 TPST2 UBXN1 MPV17L2 MRPL33 PDE9A PITPNM1 CNPY2 NDRG3 COX7C MAP3K10 GPRC5C ZNHIT1 FXYD3 PBXIP1 SPSB2 UGT1A4 AGBL5 GPX3 KIF3C ARHGEF25 UAP1L1 TECPR1 EMC3 HLA-DMA APBA3 IL17RC POP7 COXFA4L2 NQO2 SCPEP1 SPINT2 C19orf81 IFI30 YIF1B BCAS4 TMEM219 RNASEK TMEM134 CTSL B3GALT4 SEMA4G PCSK1N A1BG HMOX1 SH3GL3 ARHGAP45 RPAIN NENF SCNN1A SLX1B TGIF2-RAB5IF RASA4 GSTM3 CKB BOLA2 CDKN2D COXFA4 CLIP2 BLVRB ATP5MG MRPL55 GLI4 TRAFD1 SOD1 P2RY6 SSR2 BTN2A2 CRTAP GABARAPL2 POLR1D TACSTD2 TIMP2 TMEM265 MRPL10 PC DRAM2 SMIM5 RPLP2 PHLDA3 RILP TFEB COX6A1 ADA IPO13 ATP6V0B LPCAT4 ISL2 LAMTOR5 CDC34 TSC22D4 PLA2G15 TEX19 MPLKIP TMC6 EIF4EBP1 BMF KLC3 RAB3IL1 CHPF2 RAB39B PLD3 MAP2K2 TXNIP CYB5A DNAAF3 TCEA2 OXLD1 RPL36A C2 UGT1A6 UGT1A10 HLA-C HLA-A CRB3 GPR137 RTN4RL2 NOS3 DVL2 PRSS22 LIN7B S100A10 TMPRSS2 RAB17 RNF187 EPOR ATG101 TSPAN4 MRPL41 TXNRD1 ATP6V0E2 OCEL1 NDRG1 HMG20B ANXA2 PPIC ATOSB ABCB6 HMOX2 NXPH4 MTFR1L RABAC1 DDAH2 DYNLT2B RASSF4 UGT1A9 CERS4 P3H1 KIF1A NKPD1 PPP1R35 SRXN1 RPS27 IFT20 NEDD8 NPAS1 SRD5A1 KRT17 NDUFA2 SLC39A13 TRAPPC3 NOP53 RPL37A UBTD1 TFE3 LDHD STK16 GDPD1 GUK1 SMIM14 C18orf32 XKR8 RPL37 TUBA4A TGIF1 GLRX5 RBCK1 COMMD3 TPP1 KNDC1 NSMF EDEM2 PHF1 RPL39 MMP17 ROM1 CYP4F11 MGAT4B PELI3 AKR1C2 PPP1R12C SLC2A11 VPS9D1 CLDN4 PFDN4 ZNF358 ZNF581 LETMD1 AKR1B10 YIPF1 STX1A BSCL2 SIRT6 RPL23 AP2S1 PCYT2 ANAPC11 HAGH RPL15 SLC49A4 UQCRB UGT1A3 KCNS3 PLEKHG6 UGT1A8 ATOX1 CSTB EFNA3 POR QPRT ERP29 ALDOC COX7A2L CD99 NEU1 TRNP1 EDC3 SHISA4 PLPP2 NOP10 STX5 NCKIPSD ATP5MJ MXRA7 GET4 HINT1 CUTC EML2 PPT2 PRPH GPX2 CYP1A1 SLX1A CDR2L TMEM59L RINL SLC6A12 GSTM4 RPLP1 UQCRH CTNS BEX2 MXD4 PRDX5 PIK3CD MCOLN1 GIT1 IFI27L1 SLCO4A1 ABLIM3 PRDX6 CMBL RAB5IF ZSCAN2 RRAS AMDHD2 GABARAP CYP1A2 CD63 PGD IFT25 DGUOK TMEM37 PSENEN TM2D1 THRA RPS5 DGCR6 MFGE8 GLMP SYNE4 ESRRA ADCK5 IRF2BPL RRAGD ATP5F1E RAB43 SDF2 MAST1 TMEM160 TMEM258 DAD1 RPS28 UST AKR1C1 DNAJC19 MICOS13 ATG4D CBR1 RELL2 HES7 GCHFR ACSS2 MIEF2 CTSA SPG21 CDK5R2 WSCD1 BACE2 KLHL7 PGLS HCFC1R1 CMC2 KCNK3 MICA ATF4 MSRB1 GADD45G PDZD7 PLA2G10 SDHB NANOS1 GPC1 PSCA ATP5MGL UGT1A7 SLC8B1 RPS19 GADD45A PFDN5 GRIN3B HS1BP3 RNF5 BNIP3 SLC48A1 RPL34 PRPF40B DRAP1 PINK1 ELOB PRDX1 MIIP COMMD6 B3GAT3 SAP30L SIPA1 GTPBP2 CNPY4 MIB2 UGT1A1 FSCN1 COX7A2 TBC1D7 THAP3 SLC16A13 BOLA2B LAMTOR4 CYP1B1 LITAF PKN1 BEST1 ABTB1 FAM229B SPNS1 HSPA1B SLC3A2 RPS15A ADM2 WBP2 MKNK2 KLHDC8B CIB1 SPSB1 ZNF547 NQO1 CLDN3 CNN2 SMIM30 TPPP RNF114 PRRT3 B2M GRID2IP GNPDA1 SIRT2 TMEM120A TMEM150A TMEM141 FTL DIO1 CCDC71L SDC1 METRNL BICDL2 BCO1 YPEL3 HAX1 ST6GALNAC4 NFKBIL1 COX14 G6PD IQCN RNF41 COL1A1 CCNJL ATP5MC3 COX4I1 BIN1 PRAF2 TWF2

Column: oncotarget-07-66003-s003.xlsx-Down_CKI2mgVSCtrl_24hr-Gene_ID
Caption: 2 mg/mL CKI and 5-FU for 24 or 48 hours respectively (Figure 2 and **Supplementary Table 2**)
Genes (920): ROBO1 KAT7 BZW2 ZNF841 TPM3 CEP162 SF3A1 SETDB1 CDK5RAP3 TUBA3D PLAGL2 ZNF703 NTRK2 MAOB UBQLN2 G3BP1 AK4 TGM2 NPEPL1 HSD17B12 PCNA TCTN3 SUCLG2 TTC27 SCAF4 BUB3 SLC5A8 MICAL2 BMPER L3MBTL1 TGFBRAP1 ZNF385B IFT172 DNAJC22 TDP1 NONO RAF1 OAS1 SPEN GINS3 TPBG TRIM14 EPC1 PCNT CIT RIBC2 ZNF512 GRAMD2A EWSR1 HNRNPUL2 COL3A1 SPTAN1 ZNF618 KIF1B CHD7 SNRNP200 PARP14 PAQR8 SLC11A1 PTMA GRK3 COL6A3 DNMT3A MYOF FAM234B PRIMA1 OR2B6 SNX19 GFRA2 ZC3H13 ADRA1B LGI1 FZD1 UBAP2L B4GALT1 SLC24A3 NCAPH FKBP5 CAMK2B ZZEF1 ZHX2 MDN1 GNB4 NCKAP5 MUC16 SIN3A THBS1 ABL2 ZMIZ1 SLC7A6 TNPO3 ZNF793 PHKA1 KRT6B PLXNA2 SON ACKR3 DHRS4 EARS2 PCDH10 CXCL14 NUP188 DTL KIAA0753 GRHL2 ACLY HNRNPA1 TCERG1 TP53 EGR3 CRACR2A APOL4 VXN TCF20 HNRNPA2B1 RARA MAP3K1 ISM1 SALL4 SLC1A3 CDK12 POLE3 CYP2E1 OTUD7B GLG1 SYK MTSS1 LIG1 MAPK4 IGF1R DKK1 TRIO RIN3 S100A9 ERAP1 LRATD2 MRTFB POGZ UMPS HEATR6 COQ2 TIMP3 TK1 PER2 SLC16A6 MYD88 CDKL5 PSMC3IP PPRC1 APCDD1 LAS1L OSBP SLC35F2 ECE1 NT5E PLIN4 MAGI1 ATAD2 MYO7A ADGRG6 PTDSS1 TRIB1 NBPF1 ARHGEF10 WDR76 SP1 KCNF1 C5AR2 FRMD4B HTR1E E2F8 DYNC1H1 CENPO ZNF331 EFNB2 ATP9B ZNF473 MAP4 ZCCHC3 CAMK1 PXDN MYH10 CXCR4 KCNK13 IRF9 ZBTB2 MCM4 DROSHA XAF1 PADI4 NFATC2 AOX1 EIF4A1 KANSL1 AHNAK HEG1 NSD1 KCNE4 ZNF609 UHRF1 CHD5 IGFBP5 MCM6 NOTCH2 NOP14 CHSY1 PPP1R10 PCLAF SPTBN1 WDR90 DST TMEM163 AREG SNTB2 ZFHX3 SFXN2 PCDH19 BICD2 CRKL MGP TMEM64 AGO1 MUC5AC NSUN2 P2RX5 TCHP CHAF1A HUNK C1QTNF6 ADAMTS19 ELOA HNRNPH1 SEMA3C GFRA1 CBFA2T3 SMC1A MDM4 POP1 GPATCH8 ST6GAL1 PGR EZH2 SLC9A7 QRICH1 CA2 KIF12 ASH1L MAT2A KMT2A NHSL1 CELSR2 E2F1 FAM193A PHLDA1 GTF3C4 PRICKLE2 DDX39B SMG7 ADCY1 TBC1D9 FHOD3 PPP1R15B DOCK9 TMEM154 RRM2 HLF GINS2 CDH1 DDX17 DOCK1 SIK1 BAG1 LMNB1 NAT10 CD36 EXOSC10 XPO5 WBP11 GEMIN4 EPB41L2 CCDC159 KHDRBS1 TMPRSS3 GABBR2 AMOTL1 PTPN1 GALC CRIM1 SCART1 TERT MCCC2 SLC4A10 ABCA4 ACAD9 ZFP69B FAM217B FANCC GPR3 RBM3 POLR2A TIMCC SRSF6 DENND5B TSC22D2 SLC26A2 KCTD20 URB2 SGCG NUP160 STAT5B ELAPOR2 ALDH5A1 ACTA2 ERCC3 FMN1 PLXNA4 MMP9 CLSPN SMARCC2 FHDC1 FANCA CYB5D1 HAS3 EIF4ENIF1 TNIK RAD18 ADIPOR2 MACF1 EIF3B ITPR1 CASP2 ARHGAP36 CHD8 ARSD LAMB1 TOE1 TNRC6C HUWE1 MREG FEN1 GNL3L MDGA2 RRP1B GATA3 DDX24 AKAP13 AKAP1 SAFB2 CDCA5 TRANK1 MCM2 TICRR PUM1 CDC45 RERG PLPBP TNRC6A FRYL DHX33 PDZK1 LTBP1 DSTYK SPIDR HOXA6 FUS NUP205 RASGEF1C STEAP4 KIF13A EXOSC2 PDE4D SLC6A14 HTT PIGW ZWINT DDX23 ENTREP1 FCMR XBP1 SYTL5 TMEM178B CBX5 GPRC5A LSG1 TRIP13 AGMAT DSP DNMBP FANCD2 STARD13 ARPIN SYT10 ACIN1 DLG5 PRDM16 SETD5 TRIB2 RNF213 NPR1 CXCL12 TGFB3 RPRD1B OASL EP400 ADAMTS9 PRPF38B HSP90AB1 LMTK2 ACACA RASGRP1 RNF43 RPL7L1 NFKB1 ANKFY1 CDCA4 ORC1 IQANK1 SCRN1 STC2 MCM5 BRINP2 ADPRH SH3RF1 CSTF2 RRS1 MSMB EVL KBTBD11 GSE1 PFAS CHD6 FKBP4 CCDC137 NUAK1 MTMR4 EIF3D MPPED2 SEMA3B H2BC12 ZNF469 MVB12B CHD4 TGOLN2 CAMSAP1 FAM120A POLR1G OLFM1 ELOVL5 PPP1R3C EIF4EBP2 AFAP1L2 UNC119B ALDH6A1 CTPS1 SRRM2 DMC1 DCLK1 MRTO4 COG1 PDE6A COL4A5 KAT6A HNRNPD RPRD2 TSR1 TTI1 ADORA1 AIFM1 WNK1 MAML2 SPRR1A SRGAP1 STEAP3 DIDO1 TENT5A RFWD3 PAX5 E2F7 IL20 HNRNPAB SVIL GTF3C6 HSPB8 HNRNPK TTF2 GBP2 C1orf226 SIDT1 UTP20 OAS3 BAZ1B CREBBP RFC5 TMEM97 MYO5C CHAF1B KRT81 IRS1 FTO SLC7A2 TUBA3E MMP24 ZNF527 FADS1 TIMELESS SYNPO2 CDK2 CEP78 NOP56 BTNL9 CDC25A SRRM1 KDM3B SPRN TYMS PABIR2 MAST4 ZNF589 PHF19 MED13L SERPINF1 IFIT1 DHODH ZNF587B TFDP1 DLC1 LY6G5C EFNA2 KRT6C BEND3 MLKL MTOR HS3ST3A1 PCSK2 FTSJ3 SORL1 SSRP1 DNAAF1 YY2 THRAP3 UBE2G2 SLC23A2 VGF SIMC1 GREB1 SLITRK1 XRCC2 HNRNPH3 TESMIN LANCL2 ZCCHC14 DDX11 QTRT2 IPO4 THSD4 SART3 NPIPB6 SHC4 HNRNPA3 DARS2 TMPRSS4 NASP SIPA1L1 DCAF1 IGFBP3 JARID2 SYT8 THBD ADRA2A PTH1R RAB31 ABAT MARVELD1 FUBP1 ZXDA ANKRD11 ZNF839 PRKAR1B BCL2L11 UBTF DIAPH1 KALRN ZNFX1 SLC22A15 TET2 ATP2A2 PRKDC RBM12 LONRF2 RDH12 PTGES GATA4 FANCI IRX3 RBMX PRRC2C VPS35L ATP9A MYBL2 FN1 MMP16 TCHH CNOT1 LARS2 HELB EIF5AL1 WDR82 MCM3 TMEM185B PMM2 ELOVL2 RSKR UBAP2 WWC1 WIPF1 PBX1 PMP22 PDIA2 ARMH3 RETSAT TGIF2 NOC3L ZSWIM6 IL24 NR4A2 DMBX1 BLTP3A TNNT2 ZNF107 EP300 ISOC1 ADCY7 NUP214 NHERF1 DNMT1 PBRM1 ETS2 CALCR NOLC1 DISP3 POLE CDC6 PAXIP1 ESR1 TENM4 CRCP PODXL HNRNPM ZNF783 PHACTR4 CTCF DDX27 PLAAT2 HNRNPL KCNK2 NCOA2 ASCL1 HTR1D EPHA4 STAT1 NOP9 ATF5 SCD ATP2B4 POLD3 RBPMS2 ZNF641 MTHFD1 MYO5B SERHL2 RNF38 DYSF SF3B3 ALDH1B1 E2F2 CMIP DOCK8 HP1BP3 SLC25A15 CDYL2 FOXI1 ACACB LMAN1L BCL2 GEMIN5 GINS1 ZNF317 MLPH GOLGA8A ZNF185 PRPF3 GPATCH4 SLC39A8 VPS52 IGSF9B ENOX1 BCAS1 KIAA1671 SPIN4 GABPB2 NNT ATIC PCSK6 AGR2 BPTF RHOBTB1 RHOH BCOR GNG13 IVD CACNB2 YLPM1 PARD6B OXCT2 KCNK5 RBM24 MALRD1 PLCB1 TFIP11 TRIM56 ADAR MYB SRSF2 TGFBR3L CXXC4 NBPF4 CELF1 RGS11 GPHN RAB8A CCDC89 TMEM254 SMAD7 PGBD5 FOXO3 TRIM25 HIPK2 OAS2 PRR14L PARVA ERC1 SYT13 PLEKHS1 DOK7 ZBTB40 STMN3 IFI44L RNF150 ZNF704 ABCA12 DKC1 NAALADL2 MTMR1 GARNL3 TAF4 RET SLC39A14 GON4L TFAP2C EXOC4 CA12 MCM7 STOX2 UNG MAP3K20 NAV2 SPATA13 CCND1 JADE3 PAQR7 ANAPC7 EEIG2 ZFP36L1 ANK1 PDXDC1 FNBP4 EZR B3GNT7 MKI67 NIPAL2 URB1 NUCLEOLIN UNC13B MCM10 RCC2 PARM1 GNA14 ARID1B SUPT6H SLBP ZNF367 KCNH1 ZFP36L2 GRIK3 TANC2 SERPINH1 XYLT1 SFPQ TAF1 TMEM164 HNRNPU IL2RB MBNL3 VTCN1 YAP1 PKMYT1 DIXDC1 PTGFRN LARP4B SPIN3 CRISPLD1 NUP62 DHRS4L2 SH3BP5 ADAT1 NR2F2 TEKTIP1 TET3 TJP2 PHACTR2 SETD2 TRRAP EPHA3 SLC1A2 GJA1 BHLHE40 PLEKHH1 RAD54L POLA2 TTPAL SGPL1 ZNF407 H2BC11 DOCK10 ATXN7L3B GDAP1 HERC2 HECTD4 PRSS23 HMGN2 TSPYL5 ATP11A ZNF462 PKP4 MALL ATF7 SMOC1 ARID1A PHF12 SATB2 SHANK2 SHROOM1 AFDN ABHD2 BDKRB2 KCNIP2 CLMP KPNB1 SAFB TPM1 LUZP1 NSD2 KCNJ3 STC1 TCOF1 EML1 FLNB SMARCA4 HIP1 TENM3 NT5DC3 WDFY3 PTCH2 KAT6B BEGAIN DHTKD1 VPS53 CAP2 FAT1 ZNF19 JPH1 NFIC SRP68 STAT5A POLR1A HK2 TAF15 BMS1 PABPC4 DCBLD2 CHD3 NBPF6 RAD51 TARP TRIM6 GPR68 DHFR ARHGAP10 PARP1 TRAM2 GMEB1 SLC12A2 OTOF MORC2 TGFB2 PRPS2 PRPF8 KRT23 ZNF541 ARNT2 TBX4 SRSF1 PDCD11 SCUBE2 ANP32B AARD NEBL KRTDAP MARCKSL1 ZXDB

Column: oncotarget-07-66003-s003.xlsx-Up_5FUVSCtrl_24hr-Gene_ID
Caption: 2 mg/mL CKI and 5-FU for 24 or 48 hours respectively (Figure 2 and **Supplementary Table 2**)
Genes (1867): IRF7 BTG2 PGPEP1 RARG P4HTM AAMP RUSF1 MTSS2 MICALL1 LRRC41 CLIC1 SLC25A42 PHPT1 NACC2 PSAP CYGB CRELD1 HOXC13 RET MZT2B TAP1 TMED4 SLC35A2 SIGIRR TNFRSF10B CXXC5 TXN2 SIX5 WDTC1 RIN1 SMDT1 WFS1 BACE1 KHNYN SDR39U1 TOLLIP VASN DDAH2 DHRS4L2 PSMB3 ACSS2 ABCD1 ENDOG TMEM258 SMIM5 ERGIC3 RELA TMEM9 RPL18 METTL26 UNC93B1 CERS4 PLSCR3 CLCN7 ZNF668 FRAT2 SELENBP1 GBA1 CAPN10 SERHL2 RPLP2 P3H4 EPHB4 VEGFB RASA4 KDM4B TMEM125 NDUFC2 SLC7A8 TMEM141 NUTF2 LAGE3 FAHD2A GADD45G NQO1 ABCC10 DBN1 LRCH4 THAP3 AKR1A1 KAT5 RNH1 PRR36 POLR2L ATP5MC1 MTMR14 AMZ1 SLC35B2 MVP NR1H2 ATP6V0C SCARB1 PHLDA2 TM7SF2 TMEM179B MAN2B1 NAPA SERPINA1 PHC2 NDUFA3 TMEM11 HDHD3 PI4K2A RTL10 MAFK PNKD PACSIN3 SELENOH QSOX1 BAG6 HGS G6PD TRIM8 SSR2 SIRT7 COQ4 DNASE1L1 DRAP1 FEM1A ZSWIM4 ADIPOR1 GABARAP IP6K1 FAM110A OBSL1 ALKBH4 PTRH1 ATG13 YIF1B CYFIP2 IMP3 ARHGEF16 DDTL TCF25 OVOL1 ESPN DMKN NME4 MPV17L2 ZDHHC7 NOP10 PELI3 NDUFB8 TGIF1 ITM2C PSMB5 PSMD8 CYB5R1 TNFRSF12A ISL2 P2RY6 PGLYRP2 CITED4 OST4 SLC52A2 LRRC8E TMEM132A CALCOCO1 MRPL43 MED16 MAMDC4 BCL7B FBXL16 RBBP8NL ATP5MGL KRT8 GMPR PRKCSH ID1 SHISA5 PPP1R3F NFKB2 URM1 ADGRE5 RDH16 MTX1 SOCS1 GAA POLR1H TBX2 NDUFS8 PLD3 POR PRR5 KMT5C ACHE ZMAT5 TRIM62 HLA-C ZDHHC24 SERTAD1 EIF6 UCKL1 PRPH PLIN3 IFITM3 NFKBIA SDR9C7 ECM1 SCNN1A PSMC4 HPCAL1 RGP1 HEXA MYL6B ATP6V1F AP5Z1 RALGDS CYB5R3 CLDN9 ASL TBC1D25 SDCBP2 SDHC ASTN2 ZNF219 B3GALT6 RPL36 ACKR2 BST2 FBXL15 NDUFB4 MAP2K3 GRHL3 ZNF205 UBL5 AKT2 CSTPP1 DECR2 CALHM2 HOMER3 RRAS DGCR6 RHOC IER5 SEMA3B TMEM127 MRPL41 PISD FLVCR2 ZNF579 DMPK PHF23 TMED1 ATXN7L3 CSRP1 PTRHD1 SYNGAP1 MYH14 WRAP73 TRAPPC1 ACP5 KRT19 DBNL C19orf47 PICK1 GSS EPHA2 OSGIN1 BMERB1 KLHDC8B RNF123 COA3 LYPD1 CHMP2A ARF3 FBXL18 AUP1 PML COQ8B TP53INP2 CORO1B RTN2 CTNS SKIC2 KRT17 TOM1L2 BMP1 TPTEP2-CSNK1E ABTB1 PPP1CA RNF40 PAK4 AIP THAP8 PRDX2 SUOX PROCR PLOD3 SDF2L1 ING4 LSR BAHD1 GDPD5 MFGE8 POMGNT1 CNPPD1 DPH1 ST3GAL4 MB ACTA2 UBA52 ZC3H12A H2AC20 CES2 PRKAB1 SLC6A12 ATG4D GIPC1 HS1BP3 RIPK4 PHLDA3 TIMP1 ATP5MF DYRK1B DDRGK1 SDC4 APH1B CPTP SPNS2 BRMS1 CCND3 ZNF710 PQBP1 TMEM184B ATG9A PTAFR UNC13D CRLF1 PLA2G6 NDUFB1 GPR87 PEDS1 LYPLA2 KCNMB4 TECPR1 ZNF488 PDLIM2 KLC4 TRMT112 SCRN2 NSMCE3 RPUSD3 BATF ADA TMEM63B TPGS1 SLC4A3 PGAP6 ACSF2 GAMT CLSTN1 TNFSF12-TNFSF13 SLC48A1 RPS6KB2 PADI3 NPAS1 MLX AAR2 PANK4 SSC4D CTDNEP1 ISG20 PITPNM1 TENT5B SARDH TMEM115 SGSM3 SERPINA3 DNAJC4 AIFM2 SSR4 TSC22D3 CIB1 BSDC1 SLC5A6 RHBDF1 POMT1 CD276 ISYNA1 ETS2 BRSK1 NOTCH3 LGALS3 DEGS2 CYTH2 TPD52L2 CDC34 NUDT17 CD63 MGST3 H1-2 COMTD1 INKA2 SMIM10L2A CSNK2B CHST12 PODNL1 RAB11B SPRYD3 VPS28 RTL8A MYDGF MED19 KLRG2 H2AC18 EPN3 FKBP2 RETREG3 TRIM26 ANGPTL4 BHLHE40 PINK1 CERS2 DNPH1 PLEKHN1 RTL5 SPATA2L TMEM161A ATF6B STX5 LSM10 ZG16B FTL MKNK2 TMEM208 COX14 ZFYVE27 MAST3 NGFR SULT2B1 PEX11B SYT12 ARF1 CDIPT FXYD3 TMC6 PTCD1 PLA2G15 MRPL53 TSPAN31 ARHGEF18 FSTL3 DNASE2 FKBP8 ELP5 CYSRT1 FAM89B TBCB FLYWCH1 CNPY3 ZBTB17 MICOS13 GFER PIK3IP1 FOSB CCDC120 FBXO6 CCS STOML2 YIF1A SLC60A1 RPL27 NME1 CERCAM GPSM1 TMEM175 METTL22 TRADD NTN1 TMEM229B NHERF2 GRWD1 PCBP1 NDUFB10 RPS6KL1 CAPN1 VPS51 UQCRC1 FUZ GADD45GIP1 DUSP4 SLC43A2 PNPO TXNRD2 UPF1 SHC1 SNAPIN MAF1 LAMTOR1 RNF223 SRRM3 RPL37A MROH1 PCDH1 TIMM13 NIT1 TSPAN14 KCTD17 RXRA ETFB UQCC5 SH2D3A JUND ZBTB4 P2RX2 PLEKHM2 TRAPPC6A ACTB PRODH SELENOM NADSYN1 AMIGO3 STK16 MYO18A FIBCD1 CMBL INO80B BTBD2 FAM174B HSD17B10 LAMTOR4 THTPA NDUFA7 ATXN7L2 NTHL1 ARHGEF10L SLC38A12 BIK CSRNP1 HS6ST1 TNK1 LYPD3 AGAP3 LAMP1 PRSS8 RPS6KA1 SLC75A1 CSK YPEL3 RBM14 PSEN2 ARHGAP45 WDR81 PDZD11 CLPB PYGO2 FOS SCYL1 STK25 POLR2F TOP3B CARS2 CUEDC2 ICAM1 TNIP2 HDAC7 MAGED2 SURF2 TMUB2 KRT15 NKIRAS2 SCNN1B ATP2A3 METTL17 SLC67A1 ZNF687 CLDN4 C1orf226 APRT RHOV TCTA SYNGR2 SLC16A3 ZNF444 LMAN2 EPS8L1 ATP6V0B TFE3 ABHD17A SUSD6 C19orf33 B9D1 ANXA6 S100A6 RIPOR1 S100A2 TEAD3 ARHGAP27 BLOC1S1 CEL PRRT3 ABCF3 MRPL14 WDR13 CNKSR1 SLC39A1 SDHAF4 MOB2 MAP3K10 TRIM16 LRFN4 GLIS2 ULK3 TMEM250 GSTT1 FOSL2 SLC66A1 MISP RASD1 RAB40C FAAH PIGT PKIG APOE ALOX12B ALDH16A1 SERF2 MUC3A BORCS8-MEF2B VGF HPS1 DCAF11 HES2 PIP4P1 GPAA1 IGFBP2 TEPSIN SPATA20 KCTD13 PLPPR2 BAG3 PREX1 COX8A NDUFA11 RNASEK GPRC5C CTU1 HEBP2 POLDIP3 C2CD2L CARD19 ABCG1 DPF2 CNPY2 CSNK1E MRPS18A TCEA3 HLA-A GMPPB RPS19 CKMT1B IRF2BPL POLR2J NDUFV1 TSKU NAB2 NSMF PIAS4 RAP2B ARMC5 IRF1 BCAS3 MIDN NOCT ALDH3B2 PPP1R37 ZNF512B TMPRSS6 ATOX1 LRRC24 NR4A1 RFX5 GTPBP6 ALG1 STARD10 CD2BP2 KIAA2013 ABT1 HSF1 TMEM219 RFX1 ENTPD6 MRPS26 PYCR2 SGSM2 ACTN4 CD81 LMCD1 DUSP14 S100A16 ANAPC11 HIGD2A DTX2 EDN2 LDLRAP1 RNF39 WDR25 CCNP PPP1R11 ASCL2 COQ8A ACTR1A SHISA4 VPS25 PHETA1 HSPB1 VPS37C EVA1B PCGF1 RASSF7 SUMF2 PROM2 CSNK1G2 TRAF4 YDJC H2AC19 EGLN2 ZNF358 ZBTB45 GLUL CLTB OPA3 SMARCB1 ZNF428 PEX39 ABHD16A KIAA0513 MAFB SSBP4 ZFYVE28 ZFYVE1 ACKR3 BLVRB VASP CCN1 AKT1S1 MED29 ESRRA DBNDD1 CDC42SE1 FBXO2 JMJD4 IFI27 DNASE1L2 ADIRF CAMTA2 SLC22A17 PRKD2 KRT18 IFI30 SCN1B FDX2 SDC1 EFNA1 SLC25A45 TMEM238 IFFO2 SAMD11 SLX9 DEF8 RPL10 ANAPC2 BARX2 COMT EHD1 KCNK15 PAXX GRN ATP8B2 IFT122 BAK1 GRINA LPIN3 TFF3 IRX5 NDUFA2 RPL28 TMEM147 ILK RHPN1 USF2 NDRG4 DDT AP1B1 EML2 RGS19 TXNDC17 PLK3 GMIP PXMP4 TMEM54 LRP1 PDK2 INPP5K RNF19B CD99 ZYX DBP OTUD5 NCDN ACSS1 IRF9 MRPL10 HAX1 RAMP1 SLC39A13 TMEM222 SERTAD3 GGT1 JTB RPS11 CHPF NAT14 MTLN GRHPR NOS3 ZNF414 BTBD19 EEIG1 CDSN DDX56 STMN3 DUSP1 ARHGEF1 TMEM256 MAP2K7 GUK1 TIMM22 UQCR10 ARRB1 ARRDC1 TNFRSF10C TMUB1 GSN C19orf53 ACO2 GPRC5A VPS37B TAF6L CCN5 MSRB1 RASAL1 AP1M2 MUC1 ADCY6 IER2 HYAL2 YIPF3 XBP1 TRAF7 HLA-DQB1 ESRP2 PDE4A RNF208 SLC7A5 ZSCAN2 TIMM17B PSENEN ARFGAP2 MAPKAPK3 B4GALNT4 MSRB2 CTSB IFITM2 ERP29 SERPINH1 SDC3 CLDN3 GNPDA1 PLXNB3 STAP2 CASKIN2 CHID1 CITED2 RFNG LRP10 SEMA4B MARK4 CDKN1A DTX3 RING1 NDUFAF8 PCIF1 PREB CRABP1 FHIP1B MAU2 PET100 UBE2J2 PWWP2B RPSA PIGQ ADCY5 PTPA ZDHHC11 MAPK8IP2 PPIB SDF4 NDUFC2-KCTD14 FOXO4 BORCS8 CDC42EP1 TYSND1 PGF MRPL38 CKMT1A XAB2 SLC12A7 DMAP1 TM9SF1 HILPDA KRT81 KDELR1 FAM131A E4F1 CLBA1 OVCA2 BAD CSNK1D CDC42BPG MRPL23 COX5B TEF JUNB PIN1 NMRAL1 ATRAID TSTD1 CUTA CRIP2 ADPRHL1 ABHD11 TJP3 MIER2 GEMIN7 ELOB SMARCD2 WDR45 FSTL4 BACC1 TMEM265 SBF1 SNX11 DDIT4 IGSF8 LIMK2 MGAT4B NUDT14 ZNF408 PPDPF SH2B1 SAT2 LOXL2 AURKAIP1 KCTD11 VPS18 USP20 NAA10 TMEM150A SLC26A11 CYC1 MRPL2 COX7A2 RPS27L SACK1F TAPBP PMF1-BGLAP SLC61A1 STK40 TFF1 ORMDL3 TLE2 MPV17 SH3BGRL3 SIRT6 GAPDH FLCN SYNE4 RPS29 PLEKHB1 RHBDD2 FRMD8 UCP2 FHL2 HES4 EPHA1 ULBP2 CYP4F11 NOC4L SLC25A29 POFUT2 IFITM10 FAM174C PLD6 XYLT2 S100A13 DPM3 SERINC2 CREB3 PXN ROMO1 S100A14 PRDX4 RHBDF2 CYB5D2 LFNG DOLPP1 ZNRD2 XG ZNF467 AP1S1 ROGDI H2BC21 ARFGAP1 TUT1 ECHS1 AGBL5 SREBF1 SNX17 ABHD14A-ACY1 ITGA3 DUSP3 RAB24 KCNN4 RAB43 ARVCF NDUFB2 ORMDL2 TRIB3 NR1D1 CLN3 MXD4 NME2 MLF2 EFCC1 NINJ1 ALG3 TBCC CEBPB APLP1 OTUB1 EMD SMOX VPS9D1 ZBTB22 ZGPAT DHX30 DALRD3 EMC10 XKR8 PLCD3 C1QTNF6 SMPDL3B HLA-B ATP6V0E2 NIPSNAP1 CTSA PTOV1 HECTD3 VAT1 OAZ1 ADRM1 UPK3BL1 P4HB CASP9 HSH2D ZER1 SYVN1 MEF2D NTPCR NHP2 RNASEH2C HSD3B7 PPCDC PCED1B GPX3 SRF FBLIM1 CRABP2 COQ6 A4GALT KRT86 SPINT1 ZNF385A ZNF547 MRI1 TRAPPC14 MTFR1L FLOT2 DISP2 RETREG2 RND1 TTYH1 MAP2K2 MOGS TP53I3 TMED3 PRAF2 TNFSF13 AKR7A2 GMEB2 PCBP4 MRPS18B MAST1 EXOC7 SCAMP2 UNC45A FCSK ASPSCR1 MAP3K11 CAPG RBM14-RBM4 B3GAT3 BAIAP3 TNIP1 RPL13 MZT2A HM13 TAPBPL MRPL54 RARA SLC27A4 LAMB2 CYBA GDI1 SYMPK PIM3 ZNF784 ELAPOR1 MAPK8IP1 TSPAN1 PTK7 ATP13A1 ATP6AP1 MUL1 CAPNS1 ADGRG1 OS9 PIAS3 ECH1 REPIN1 UBALD1 CEBPD SCAND1 SLC50A1 FLAD1 DPP9 HDAC5 SLPI ELF3 FIS1 TPRG1L AGTRAP ALOX15 LOXL1 MBOAT7 TMEM184A SCAP TBKBP1 GATA2 AVPI1 CACTIN RMND5B ALKBH5 MORN4 SUPT4H1 FST IL4R TACO1 BCKDK SGSH PLXNB2 AEN ZNF787 PNPLA2 BCL3 B4GALT1 BCAM YIPF2 SQSTM1 RNF25 BBC3 SEMA6B DDOST EOLA2 PRKRIP1 NKPD1 FLNA RAB25 FAM50A TSPAN4 PNKP ATG4B MIEN1 IGFBP4 PRDX5 KLC2 COPS9 ATP6V0D1 GDPD3 PRPF40B GLMP TRAPPC2B ULK1 SAMD10 DNTTIP1 NAPRT ZNF282 RFXANK DNAL4 ARMC7 TRPT1 DGUOK STRADA GNPTG COX4I1 CCDC97 KCNF1 RHOB ARHGDIA BCAS4 TMEM259 TACSTD2 SLC29A3 ISG15 NEU1 SRA1 WBP1 DAD1 EPHX1 EIPR1 PDGFB ARPC4-TTLL3 IVD CDH3 C8orf82 COPS7A BCO1 ANXA9 RNF167 MIF BOK GADD45A MGRN1 TUFM BAX KLF2 RAB5IF USP21 FOXO6 MRPL55 DNAJC5 CRB3 SYNGR3 SNX21 KEAP1 ALDOA SCAMP3 QPRT TMPRSS13 NT5C VAMP8 RAB3A WNT7B EXOSC4 CACFD1 SMIM22 ORAI2 POLRMT TRIP6 NRBP1 MAP7D1 MRPL52 BLCAP P4HA2 KDF1 DCAF15 TSSC4 LRP5 POLL ELMOD3 PYCARD TMEM101 MPI KSR1 DHRS7B KRT83 ZFTRAF1 CDK10 METTL27 NME1-NME2 DUSP23 TSPAN15 TMEM79 AP2M1 SPHK2 METRN SESN2 PAQR7 PRR14 PGLS RPS28 IRF2BP2 R3HCC1 CUL7 SEZ6L2 DPYSL4 LDHD CD151 WDR83OS NAGPA COX6A1 DVL2 TADA3 TFPT MYL6 SLC12A9 COPE SLC4A2 GATD3 ZNF580 EIF3G SPINT2 ERF AHCY MAPK13 CHCHD5 EXD3 RBM42 GALNS DNPEP RGS16 AK1 MAPRE3 DPP7 BOLA2 S100A11 IL17RC CRTC2 NDUFA13 ETNK2 ZFP36 GHDC DAPK3 PPP1R15A ATP13A2 ATOSB ARL8A FAAP20 GTF2IRD1 MAPK3 BSCL2 MRTFA SULT1A1 CIC GGT6 ERBB2 INF2 TSC22D4 METRNL CHMP1A BORCS6 SIL1 CDK5 PDGFA SLC2A8 ACOT8 ENO1 COASY LIN7B DDR1 ATP5MG BCL2L1 PCGF2 NECTIN2 TICAM1 ATP5MJ NDUFB11 MC1R ARPC4 JUP U2AF1L4 NECTIN1 UBALD2 SOCS3 COX6B1 GLS2 RAB1B PHF1 GGT7 CLIP3 IKBKG TNFRSF1A CLDN7 BANF1 TMED9 HSPB8 ABHD4 SLC2A1 ASIC4 RILP ERCC1 CYSTM1 ATP5MC2 UBTD1 IER5L AQP3 RGL2 LMTK3 GADD45B GDF15 P2RX4 GM2A TST THBD TMEM120A L1CAM RAB4B RNF215 PC TMEM134 CYB561D2 NDUFB7 ARAF IDS HCFC1R1 AMPD2 CLCF1 LTBR TBC1D17 SLC35F6 PRRG2 ASB6 CIAO3 ST14 SPATC1L KRTCAP2 RTL8C PYROXD2 PARD6A RASA4B ARF5 MINDY1 GET4 TINF2 EDEM2 WBP2 PSMB4 ADRA2C UBE2L6 ADAP1 MUS81 TANGO2 BSG MOB3A RHOF B3GALT4 PADI2 YJU2B C1orf122 GLI4 LRPAP1 PSCA MTG2 LRTOMT PPP2R5B KRT16 PBXIP1 COPZ1 MAN1B1 P2RY2 SLC35A4 SEMA7A ERCC2 SEC61A1 ZDHHC8 UBL7 PPP1R9B G6PC3 POLR2J2 ZFPM1 SLC3A2 CKB PLEKHA6 PEBP1 CRTC1 JOSD2 IL27RA HMOX1 LDB1 ABTB2 KIFC3 IFITM1 GALT SYTL1 PHYKPL SLC52A1 CAPN5 PTPN6 HMGCL RAB3D NME3 COA4 CAPS PLEC CASTOR2 C19orf25 BYSL PPP1R13L ORAI3 FTH1 SHKBP1 IRX4 OGFOD3 TKFC SPAG7 PSMB6 CRACR2B ANKRD13D SFN FDXR SLC2A6 DNAJB2 OAZ2 PMF1 ATF3 AMDHD2 COX7C NIBAN2 ARFIP2 DOCK6 HRAS UPK2 TMEM63A FADS3 LZTR1 USE1 KDM6B LRATD1 COMMD5 PPP1R35 PPP2R1A TAX1BP3 LGALS3BP EGFL7 BCKDHA ATP5F1E MAPK11 TRUB2 ZBTB7B POLD4 DOK7 FAM43A SPSB3 EHD2 NCKAP5L CCDC71 CTSD NAA38 SEMA3F CAMSAP3 PYM1 RPLP1 SHFL PRR13 FAM3A INTS15 CA11 ARFRP1 PEX16 SIN3B PLPP2 IQCN RXRB IDH3G FRMPD2 RNF181 STX1A PGAP2 MRPL49 SLC38A7 RPS15 SYNGR1 CBX8 SDSL LIF VPS72 ATP5MF-PTCD1 SH3GLB2 MDK RABEP2 CLSTN3 PIGO CIAO2B RBM4 KRT80 PIK3R2 TSPAN17 NUCB1 NOL3 DHRS4 PPP4C SACK1H AMOTL2 SURF1 TMPRSS2 EPS8L2 PKM MGMT PSORS1C1 ATP5ME YBEY PRSS22 S100A9 ARHGAP4 NAXE BICDL2 SEMA4C VPS37D GRAMD4 TECR GPR108 DNAJC30 RABGGTA NENF TBC1D10A ARRDC2 ELK1 LTBP3 UBE2M TRIM41 RABAC1 GPS1 RHOD GLTP STKLD1 ACP2 FZR1 UAP1L1 RELB ENTPD8 BCAP31 N4BP3 SHARPIN MAP3K12 TIMP3 LMNA ZNF524 UPK3B CLPTM1 GPX4 ARID3A PIDD1 FBRS MRPL28 HAGH MCRIP1 TOM1 TINCR FN3K BCAR1 RNASET2 NICOL1 MANBAL CTBP1 BNIPL CHMP4B UQCR11 KCNJ11 SMUG1 JMJD8 INHA GSK3A MCOLN1 OLFM2 CDK9 FRAT1 GAS6 UQCRQ BRI3 PLAU SHB PRCC RIC8A NHERF1 AP5B1 ICOSLG TMEM223 SH3BP5L TRAPPC2L GLRX5 ELMO3 NUDT22 ADORA1 CYB561D1 SCRIB OCEL1 TGFB1 LZTS2 VWA7 PLEKHH3 CLIC3 CTSH C6orf132 MAPKAPK2 CALML5 SMIM29 ACAA1 GSTK1 TMEM205 ENSA BRD3OS POLR2J3 ABCB8 CYP1A1 MPG BOLA2B DDB2 CST3 DPP3 EFNA3 DGCR6L TMC4 OAZ3 ACTR1B DHPS UROD STEAP3 SMPD2 PLXND1 GET3 IPO13 FLOT1 RELL2 SBNO2 GRK2 ID3 GRAMD1A NPDC1 FBXO44 PSMB10 PCSK1N PRKCZ C11orf68 REX1BD PEF1 FOSL1 FAU CYBC1 HDAC11 PTGES2 PDCD2L ZNHIT2 MMP24OS SPDEF SUSD2 KIF1C TLE5 AP2S1 IL17RE TMSB10 ERG28 MAP3K14 IQANK1 TSPAN9 MPDU1 PKP3 WDR18 IRF5 STXBP2 SIRT2 EDF1 INPP5D GPR137 DDA1 ITPKC KLK6 CSTB NUDT16L1 TMT1B NAA60 TAF10 HID1 IFI6 EDC3 PRR7 LENG1 ELL DEDD2 ABCC3 ASMTL ZNHIT1 SIDT2 DEAF1 TRAPPC5 RNF187 CHMP6 IFI35 DUSP8 NOTCH1 ARSA FBXW5 F8A1 STK11 RBM38 SLC12A4 FHIP2B SPPL2B BLOC1S4 CCDC57 TUBB6 BBLN SPACA9 STAT6 GUSB SPRYD4 LRRC47 MYG1 EHMT2 PNPLA6 CTDSP1 TMEM160 NECTIN4 LY6D CUEDC1 GRB7 CLU CCDC124 GYS1 TMEM40 PHLDB3 OSR2 IER3 C2orf68 AKIP1 UBXN6 ZNF335 AGPAT2 TSLIG3C NHSL3 LY6E CD99L2 DAGLB SPNS1 GMPPA IFI27L2 PARP10 AP1M1 UBXN1 MRPL27 SH3GL1 SLC35H1 PTPRU HELZ2 ALDH4A1 ALKBH6 GNB2 RAB5C PPP1R16A MIEF2 TP53I11 TP53 SNRNP70 TUSC2 RAP1GAP DMTN
